Paper: PMC12697342 (part 2 of 9)
Source: Rummagene, which extracts columns of genes from supplementary tables. Genes are given as human symbols even where the study used another organism, and not in the table's order.

Column: jem_20250471_tables2.xlsx-Cluster_4_SE-FB-gene
Genes (1471): A4GALT, ABCA1, ABCA10, ABCA6, ABCA8, ABCC4, ABHD14A, ABI3BP, ABLIM1, ABR, ACADVL, ACKR3, ACP1, ACP5, ACSL3, ACSL4, ACTA2, ACTG2, ACTN1, ACTN4, ADAM19, ADAM28, ADAM33, ADAMDEC1, ADAMTS1, ADAMTS13, ADAMTS2, ADAMTS5, ADAMTS7, ADAMTS9, ADAMTSL4, ADCY3, ADD3, ADGRE5, ADGRL2, ADGRL3, ADH1B, ADH5, ADI1, ADIRF, ADRA2A, AFF3, AGT, AHCYL1, AHI1, AHNAK, AHNAK2, AKAP12, AKAP19, AKAP7, AKIP1, AKR1B1, AKR7A2, ALCAM, ALDH1A1, ALDH2, ALDH9A1, ALKAL2, AMPD3, ANGPT1, ANGPTL1, ANGPTL4, ANK2, ANKRD12, ANKRD29, ANKRD33B, ANPEP, ANXA1, ANXA2, ANXA2R, ANXA5, ANXA6, AOPEP, AOX1, AP2M1, AP3M2, APBB1IP, APCDD1, APLP2, APOC1, APOD, APOE, AR, ARF1, ARFGAP3, ARHGAP15, ARHGAP18, ARHGAP20, ARHGAP28, ARHGAP29, ARHGAP42, ARHGDIB, ARID5B, ARL3, ARL4C, ARL6IP5, ARPC3, ARRDC2, ARRDC3, ASCC3, ASL, ASPA, ASPH, ASPN, ATF3, ATG101, ATP1A1, ATP1B1, ATP1B3, ATP2B1, ATP2C1, ATP5F1B, ATP6V0B, ATP6V1G1, ATP9A, AXL, B2M, BACE2, BAG3, BAMBI, BASP1, BAZ2B, BBLN, BCAT1, BCHE, BDKRB2, BEX3, BGN, BHLHE40, BIRC3, BMERB1, BMP2, BMP4, BMP5, BMP7, BNC2, BPGM, BSG, BST1, BTBD3, BZW2, C11orf96, C12orf75, C16orf89, C17orf58, C1QL1, C1QTNF3, C1R, C1RL, C1S, C1orf21, C1orf54, C3, C7, CADM3, CALD1, CALM1, CALR, CALU, CAMK4, CAMTA1, CAP1, CAPN7, CAPZB, CARD16, CARD19, CARMIL1, CASK, CAST, CAV1, CAV2, CAVIN1, CAVIN3, CCDC107, CCDC50, CCDC68, CCDC80, CCL11, CCL13, CCL19, CCL2, CCL21, CCL8, CCN1, CCN2, CCN5, CCND3, CCNG1, CCNG2, CCSER2, CCT3, CCT5, CD109, CD151, CD24, CD248, CD302, CD34, CD4, CD44, CD46, CD55, CD59, CD63, CD68, CD74, CD81, CD9, CD99, CDC50A, CDH11, CDH13, CDK2AP2, CDKN2C, CEBPB, CEBPD, CELF2, CES1, CFAP20, CFB, CFD, CFDP1, CFH, CFL1, CHCHD10, CHCHD2, CHIC2, CHL1, CHLSN, CHMP5, CHORDC1, CHRDL1, CHST1, CHST11, CHST2, CHST7, CIB2, CIBAR1, CILP, CISD1, CITED2, CKB, CLCN3, CLDN11, CLDND1, CLEC2B, CLEC3B, CLIC4, CLMN, CLMP, CLSTN2, CLSTN3, CLU, CMTM6, CNIH1, CNN3, CNPY2, CNTFR, CNTN1, COL14A1, COL15A1, COL18A1, COL1A1, COL1A2, COL27A1, COL4A1, COL4A2, COL4A5, COL4A6, COL5A1, COL5A2, COL6A1, COL6A2, COL6A5, COL8A2, COLEC11, COLEC12, COMMD6, COMT, COPE, COX20, COX6A1, COX6C, COX7A1, COX7A2, COX7C, COXFA4, COXFA4L2, CP, CPE, CPED1, CPM, CPNE8, CPVL, CREB3L2, CREB5, CREG1, CRISPLD2, CRTAP, CRYBG3, CSNK1A1, CSNK1E, CSPG4, CSRNP1, CSRP1, CSRP2, CST3, CSTPP1, CTBP2, CTDSPL, CTSB, CTSC, CTSD, CTSF, CTSH, CTSK, CTSS, CTTNBP2, CUTC, CXCL1, CXCL12, CXCL13, CXCL14, CXCL2, CXCL3, CXCL6, CXCR4, CYB5A, CYBA, CYBRD1, CYCS, CYGB, CYP1B1, CYP4B1, CYP7B1, CYS1, CYTL1, DAAM1, DAAM2, DAB2, DACT1, DCBLD1, DCLK1, DCN, DCXR, DDAH2, DDHD1, DDIT4, DDR2, DDX21, DEGS1, DENND2B, DEPP1, DERL1, DIO2, DIPK1A, DKK3, DLC1, DLL1, DMD, DMKN, DNAJA1, DNAJA4, DNAJB1, DNAJB6, DNAJC1, DPP4, DPT, DPYD, DPYSL2, DPYSL3, DSE, DST, DUSP2, DUSP5, DYNLL1, DYNLRB1, DYNLT1, EBF1, ECE1, ECHDC2, ECM1, ECM2, EDIL3, EDNRB, EEF1A1, EEF1B2, EEF1D, EEF2, EEIG2, EFCC1, EFEMP1, EGLN3, EGR2, EHBP1, EIF3F, EIF4A1, EIF4B, EIF5, EIF5A, ELK3, EMC7, EMID1, EMILIN1, EML4, EMP2, EMP3, ENHO, ENPP2, ENPP6, EPAS1, EPB41L2, EPB41L3, EPHA3, EPHB6, EPHX1, EPS15, EPS8, EPSTI1, ERBB2, ERGIC3, ERRFI1, ETFB, ETS1, ETS2, ETV1, EVA1B, EVI5, EZR, F10, F2R, F2RL2, F2RL3, F3, FABP4, FABP5, FAH, FAIM2, FAM107A, FAM110B, FAM114A1, FAM13A, FAM13C, FAM162A, FAM171B, FAM177A1, FAM20C, FAM89A, FARP1, FAS, FAT1, FAU, FBLIM1, FBLN1, FBLN2, FBLN5, FBN1, FBXO21, FBXO32, FBXW7, FCGRT, FDCSP, FERMT2, FGF13, FGF7, FGF9, FGFR1, FGFR2, FGL2, FHIT, FHL1, FHL2, FHOD3, FIBIN, FIGN, FILIP1L, FIP1L1, FKBP10, FKBP2, FKBP5, FLNA, FLNB, FLRT2, FLT3LG, FN1, FNDC1, FNDC3B, FOS, FOSB, FOSL2, FOXF1, FOXF2, FOXL1, FOXO1, FOXP2, FRMD6, FRY, FRYL, FRZB, FSCN1, FST, FSTL1, FSTL3, FTH1, FUCA1, FXYD1, FYN, G0S2, GABARAP, GABARAPL1, GADD45A, GADD45B, GADD45G, GALNT15, GAPDH, GAS1, GAS6, GAS7, GASK1B, GATM, GBP4, GCLC, GCLM, GDE1, GDF15, GDNF, GFOD1, GFPT2, GFRA1, GGT5, GJA1, GLI3, GLP2R, GLT8D2, GLUL, GMFG, GNAI1, GNAS, GNG11, GNG5, GPC1, GPC3, GPC6, GPNMB, GPR20, GPSM3, GPX3, GPX4, GPX8, GRAMD2B, GREM1, GRIA4, GRIN2A, GRINA, GRSF1, GSG1L, GSN, GSTM1, GSTM3, GSTM5, GSTO1, GUCY1A1, GUCY1B1, GUK1, GYPC, H1-4, H3-3A, HAAO, HACD4, HAPLN1, HCFC1R1, HDAC5, HDDC2, HDIP1, HDLBP, HEBP2, HERPUD1, HES1, HHIP, HIF3A, HINT1, HIPK2, HLA-A, HLA-B, HLA-C, HLA-DPA1, HLA-DPB1, HLA-DRA, HLA-DRB1, HLA-F, HLX, HMCN2, HMGB1, HMGB2, HMGN3, HNMT, HOMER1, HOXA11, HOXB2, HPCAL1, HPGD, HS3ST3B1, HSBP1, HSD17B2, HSD3B7, HSP90AA1, HSP90AB1, HSP90B1, HSPA1A, HSPA1B, HSPA2, HSPA6, HSPA8, HSPB1, HSPB6, HSPB8, HSPD1, HSPE1, HSPG2, HSPH1, HTRA3, IBA57, ID1, ID2, ID3, ID4, IER2, IER3, IER5, IER5L, IFI16, IFI27L2, IFI6, IFIT1, IFIT2, IFITM2, IFITM3, IFNGR1, IGF1, IGF2, IGFBP4, IGFBP5, IGFBP6, IGSF10, IKBIP, IL11RA, IL13RA1, IL15, IL15RA, IL1R1, IL33, IL34, IL6ST, IL7, ILK, ING1, INMT, INSC, INTS6, IP6K2, IP6K3, IRAG1, IRF1, ISCU, ISG15, ISG20, ISLR, ITGA1, ITGA10, ITGA11, ITGA4, ITGA5, ITGB1, ITIH5, ITM2A, ITM2B, ITM2C, ITPR2, ITPRID2, ITPRIP, JADE1, JAK1, JAK2, JMJD6, JUN, JUNB, JUND, KANK1, KAT6B, KAZN, KCNE4, KCNS3, KCTD12, KCTD3, KCTD9, KHDRBS3, KIF5B, KITLG, KLF10, KLF13, KLF2, KLF6, KLHL23, KREMEN1, KRT17, KRT18, KRT8, LAMA2, LAMA4, LAMA5, LAMB1, LAMC3, LANCL2, LAP3, LBH, LDB2, LDHA, LDLR, LDLRAD4, LEPR, LEPROT, LEPROTL1, LGALS1, LGALS3, LHFPL6, LIFR, LIMCH1, LIMS1, LITAF, LMCD1, LMNA, LMO4, LOX, LOXL1, LOXL2, LPAR1, LRATD1, LRIG3, LRP4, LRRC17, LRRC8A, LRRN4CL, LSAMP, LSP1, LTBP4, LUM, LUZP1, LY6E, LY6H, MAB21L2, MACROH2A1, MAF, MAFF, MAGED2, MAP1B, MAP1LC3A, MAP1LC3B, MAP2K3, MAP3K5, MAP3K8, MAPRE2, MARCKS, MAST4, MATN2, MAZ, MBNL2, MBOAT1, MBP, MCAM, MCL1, MCTP1, MCTP2, MCUB, MDK, MEDAG, MEIS1, MEIS2, METRNL, MFAP2, MFAP4, MFAP5, MGAT5, MGLL, MGP, MGST1, MICAL2, MICALL2, MID1IP1, MIDEAS, MIDN, MIER1, MITF, MLF1, MMD, MMP1, MMP11, MMP2, MMP23B, MOB1B, MOCS1, MPG, MPHOSPH6, MRC2, MRPL18, MRPS6, MSC, MSN, MSRB3, MT-ATP6, MT-CO1, MT-CO2, MT-CO3, MT-CYB, MT-ND6, MT1X, MT2A, MTHFD2, MTPN, MTSS1, MTUS1, MUC12, MUSK, MX1, MXRA5, MXRA7, MYADM, MYC, MYDGF, MYH10, MYH9, MYL12A, MYL12B, MYL6, MYL9, MYO6, MZT2A, NAA10, NAA20, NAAA, NAP1L1, NBL1, NCALD, NCAM1, NCOA7, NDFIP1, NDRG2, NDUFB4, NDUFB8, NDUFC2, NDUFV2, NEGR1, NENF, NES, NEXN, NFASC, NFIA, NFIB, NFIX, NFKBIZ, NIBAN1, NICOL1, NID1, NINJ1, NNMT, NOP53, NOS1AP, NOTO, NOVA1, NPB, NPC2, NPDC1, NPEPPS, NPM1, NPTN, NPY, NQO1, NR2F1, NR2F2, NR4A1, NRG1, NRIP3, NRP1, NRP2, NSG1, NT5E, NTF3, NUCKS1, NUDT3, NUDT4, NXN, OAF, OBSCN, ODC1, OGFRL1, OGN, OLFML1, OLFML2A, OMD, OSBPL10, OSBPL1A, OSBPL8, OSGIN2, OSMR, OSR1, OSR2, OSTM1, OTULINL, P2RX1, P2RY1, P4HB, PABPC1, PAG1, PALLD, PAM, PAMR1, PAPPA, PAPSS2, PARM1, PAWR, PBDC1, PBX1, PBX3, PBXIP1, PCDH7, PCDHGC3, PCOLCE, PCOLCE2, PCSK6, PDE1A, PDE3B, PDE4DIP, PDE5A, PDGFC, PDGFD, PDGFRA, PDGFRB, PDIA5, PDIA6, PDK4, PDLIM1, PDLIM3, PDLIM4, PDLIM5, PDLIM7, PDPN, PER3, PERP, PFDN2, PFDN5, PFN1, PGAM1, PGM1, PHACTR2, PHC2, PHF14, PHLDA1, PHLDA2, PHLDA3, PHLDB1, PI16, PID1, PIGT, PIK3R1, PIM3, PITX1, PKIG, PKM, PKNOX1, PLA2G2A, PLAC9, PLAT, PLAU, PLAUR, PLBD1, PLEKHF1, PLEKHG1, PLIN2, PLK2, PLK3, PLP2, PLPP1, PLPP3, PLSCR1, PLTP, PLXDC2, PMAIP1, PMEPA1, PMP22, PNMA1, PODN, POLA2, PON2, POSTN, PPDPF, PPFIBP1, PPIC, PPP1CB, PPP1R14A, PPP1R15A, PPP1R2, PPP2CB, PRCP, PRDM1, PRDM2, PRDX1, PRDX2, PRDX6, PRELP, PREX2, PRICKLE2, PRKG1, PRMT1, PRNP, PROM1, PROS1, PROSER2, PRR16, PRR5, PRRX1, PRSS23, PSAP, PSIP1, PSMA1, PSMA2, PSMA3, PSMA5, PSMA7, PSMB1, PSMB5, PSMB6, PSMB7, PSMC3, PSMC4, PSMD8, PTCH1, PTEN, PTGDR2, PTGDS, PTGES, PTGFR, PTGFRN, PTGIS, PTGR3, PTGS1, PTK7, PTMA, PTMS, PTN, PTP4A3, PTPN9, PTPRD, PTPRE, PTPRG, PTPRK, PTPRM, PTX3, PURA, PXDC1, PXDN, PXK, QKI, QSOX1, RAB13, RAB20, RAB23, RAB5C, RAB7A, RAB8B, RAI2, RALGPS2, RAMP2, RAMP3, RARRES1, RASL11A, RBM3, RBM8A, RBMS1, RBP1, RBP4, RBP5, RBPMS, RCAN2, RCL1, RCN1, RCN2, RCSD1, RECK, REEP2, REEP3, REL, RERG, REV3L, RFLNB, RFTN1, RGL1, RGMA, RGS10, RGS17, RGS2, RGS6, RHEB, RHOBTB3, RIOX2, RND3, RNF146, RNPC3, ROBO1, RPAIN, RPH3AL, RPL10, RPL10A, RPL11, RPL12, RPL13, RPL13A, RPL14, RPL17, RPL18A, RPL19, RPL21, RPL22, RPL23, RPL23A, RPL26, RPL27A, RPL29, RPL3, RPL30, RPL31, RPL32, RPL34, RPL35, RPL35A, RPL36, RPL36A, RPL36AL, RPL37, RPL37A, RPL38, RPL39, RPL4, RPL41, RPL7, RPL7A, RPL8, RPL9, RPLP0, RPLP1, RPLP2, RPS11, RPS12, RPS13, RPS14, RPS15, RPS15A, RPS17, RPS18, RPS19, RPS2, RPS20, RPS21, RPS23, RPS24, RPS25, RPS26, RPS27, RPS27A, RPS27L, RPS28, RPS3, RPS3A, RPS4X, RPS5, RPS6, RPS7, RPS8, RPSA, RRAD, RSBN1L, RSL1D1, RSPO3, RTN3, RTN4, RUNX1, RUNX1T1, RYBP, S100A10, S100A13, S100A16, S100A4, S100A6, SAMD5, SAMHD1, SAP18, SARAF, SAT1, SBDS, SCAND1, SCARA5, SCPEP1, SCUBE1, SCUBE2, SDC2, SDC4, SDCBP, SDK1, SEC61G, SELENBP1, SELENOP, SEMA3A, SEMA3C, SEMA3E, SEMA4D, SEPTIN11, SERPINB1, SERPINB6, SERPINE2, SERPING1, SERTAD1, SESN1, SFRP1, SFRP2, SGCA, SGCB, SGCD, SGCE, SGK1, SH3BGRL3, SH3BP5, SH3D19, SH3YL1, SHISA3, SHROOM1, SLC16A1, SLC1A5, SLC23A2, SLC25A37, SLC25A48, SLC25A5, SLC29A1, SLC30A4, SLC38A2, SLC39A13, SLC3A2, SLC40A1, SLC44A3, SLC5A3, SLC75A1, SLCO2B1, SLIT2, SLIT3, SLITRK6, SLPI, SMARCA2, SMARCB1, SMARCD2, SMIM14, SMIM3, SMS, SMTN, SMYD4, SNED1, SNRK, SNRPB, SNRPD2, SNTB1, SNX18, SOCS1, SOCS3, SOD2, SOD3, SOX4, SOX6, SPATA20, SPATA6, SPATS2L, SPCS1, SPRY2, SPRY4, SPRYD7, SPTAN1, SPTBN1, SQOR, SRGAP1, SRPX, SRPX2, SRSF5, SSC5D, SSNA1, SSRP1, ST6GALNAC6, ST8SIA4, STAT3, STEAP4, STIP1, STK24, STK26, STMN1, STMN2, STMN3, STXBP6, SULF1, SUMO3, SUSD3, SVEP1, SVIL, SYNGR1, SYNM, SYPL1, TAC3, TACC1, TAF7, TAGLN, TAGLN2, TAPBP, TBC1D14, TBC1D2B, TBX2, TBX3, TCF12, TCF21, TCF4, TCF7L2, TCP1, TDO2, TES, TFPI, TGFB1, TGFB1I1, TGFBI, TGFBR2, TGFBR3, THBD, THBS1, THBS2, THBS3, THY1, TIMM22, TIMP1, TIMP2, TIMP3, TIPE3, TJP1, TKT, TLE3, TM4SF1, TMED1, TMED9, TMEM100, TMEM11, TMEM119, TMEM123, TMEM147, TMEM150C, TMEM158, TMEM176B, TMEM204, TMEM37, TMEM47, TMEM54, TMEM87A, TMEM9, TMOD3, TMSB10, TMSB4X, TMT1A, TNC, TNFAIP6, TNFAIP8, TNFRSF10D, TNFRSF12A, TNFRSF1B, TNFSF10, TNFSF13B, TNXB, TOMM7, TOP1, TOR1AIP2, TOX, TP53I11, TP53I3, TPBG, TPD52L1, TPM2, TPM3, TPM4, TPPP3, TPST1, TRA2B, TRIB1, TRIM22, TRIP10, TRPA1, TSC22D1, TSC22D3, TSHZ1, TSHZ2, TSLP, TSPAN12, TSPAN2, TSPAN33, TSTD1, TUBA1A, TUBB4B, TUSC3, TWIST2, TWSG1, TXNDC17, TXNL1, UAP1, UBA52, UBALD2, UBB, UBC, UBE2H, UBE2M, UBE2S, UGCG, UGDH, UNG, UQCRB, USP10, USP2, USP33, USP53, VAMP2, VAPA, VASP, VCAM1, VCAN, VCL, VEGFA, VEGFC, VGLL4, VIM, VIPR2, VMP1, VOPP1, VSIR, VSTM2A, VWA1, WASF2, WDR1, WDR27, WDR41, WFDC1, WFS1, WLS, WNT2B, WNT4, WNT5A, WNT5B, WWP1, WWTR1, YBX3, YPEL3, YWHAB, YWHAE, YWHAQ, ZBTB1, ZDHHC14, ZEB1, ZEB2, ZFAND2A, ZFP36L2, ZFPM2, ZMAT3, ZNF385A, ZNF407, ZNF503, ZNF704

Column: jem_20250471_tables3.xlsx-ileal_GALT_1_TRC-Gene
Genes (902): A2M, A4GALT, ABCC4, ABI3BP, ACKR3, ACP5, ACTG1, ACTN1, ACVRL1, ADAM28, ADAMDEC1, ADAMTS1, ADGRL3, ADH1B, ADI1, ADM, AEBP1, AFDN, AFF3, AGTRAP, AHNAK2, AKAP11, AKAP12, ALDH1A1, ALDH1A3, ALDH2, ALDH3A2, ALDOA, ALKBH7, ANG, ANGPT1, ANGPTL1, ANGPTL2, ANTXR1, ANTXR2, ANXA1, ANXA2, ANXA4, ANXA7, AOPEP, AP1S2, AP2M1, APCDD1, APLP2, APOC1, APOE, APRT, AR, ARHGAP15, ARID5B, ARL4A, ARL4C, ARL6IP5, ARPC1B, ARPC2, ARPC3, ARRDC2, ASPN, ATF3, ATOX1, ATP5F1B, ATP5F1D, ATP5F1E, ATP5IF1, ATP5MF, ATP6AP2, ATP6V0D1, BAG1, BAMBI, BASP1, BAX, BBLN, BCL6, BIRC3, BMP2, BMP5, BMP7, BMPR2, BNIP3L, BORCS7, BRD2, BSG, BTG1, BTG2, C12orf75, C19orf53, C1QL1, C1QTNF3, C1R, C1S, C1orf54, C2, C3, C7, CADM3, CALHM6, CALR, CALU, CANX, CAPG, CAPZB, CARD16, CARHSP1, CASP1, CASP4, CAVIN1, CBR1, CCDC186, CCDC68, CCDC71L, CCDC80, CCL19, CCL2, CCL21, CCN1, CCN2, CCND1, CCND2, CCPG1, CD14, CD151, CD24, CD302, CD44, CD47, CD55, CD59, CD63, CD81, CD9, CDC42EP3, CDC50A, CDH11, CDK2AP1, CDKN1A, CDKN2C, CEBPB, CEBPD, CENPW, CFD, CFH, CFI, CFLAR, CHCHD10, CHIC2, CHL1, CHMP2A, CHMP3, CHODL, CHP1, CHPT1, CHRDL1, CHRDL2, CHURC1, CIBAR1, CILP, CISD1, CITED2, CKB, CLIC1, CLPTM1, CLTA, CLU, CMIP, CMTM6, CNN2, CNPY2, CNTN4, COL12A1, COL14A1, COL18A1, COL1A1, COL1A2, COL3A1, COL4A1, COL4A2, COL6A1, COL6A2, COMMD3, COPS9, COTL1, COX5A, CPE, CPED1, CPNE8, CR1L, CREB5, CRIP1, CRYAB, CSF2RB, CSGALNACT2, CSKMT, CSNK1A1, CSRP1, CSRP2, CST3, CTDSPL, CTHRC1, CTSA, CTSB, CTSC, CTSD, CTSK, CTSS, CTSZ, CXCL1, CXCL12, CXCL13, CXCL14, CXCL2, CXCL6, CYBA, CYGB, CYP27A1, DAAM1, DBI, DCLK1, DCN, DDAH2, DDIT4, DDX24, DEPP1, DESI2, DIAPH2, DIO2, DKK3, DLC1, DMKN, DNAJB1, DNAJB4, DNAJC21, DNAJC3, DNPH1, DPP7, DPT, DRAM1, DSP, DUSP1, DUSP6, DYNLT1, EBF1, ECM1, EDEM2, EDIL3, EDNRB, EFEMP1, EFEMP2, EFHD2, EGLN2, EGLN3, EGR1, EIF1, EIF3E, EIF4A2, EIF4G2, EIF5A, ELOB, EMC7, EMID1, EMILIN1, ENG, ENO1, EPAS1, EPB41L2, EPHB6, EPHX1, EPSTI1, ERP29, ETHE1, ETS2, EVA1A, EVL, EZR, F2R, F3, FABP4, FABP5, FAIM2, FAM13A, FAM13C, FAM20C, FAM216B, FARP1, FAT1, FBLIM1, FBLN1, FBN1, FBXO32, FBXO6, FBXW5, FCGRT, FDCSP, FGF2, FGF7, FHL1, FHL2, FIBIN, FILIP1L, FKBP1A, FKBP5, FMNL2, FNDC1, FOS, FOSB, FOXF2, FOXP1, FRZB, FSTL1, FTH1, FXYD1, FXYD5, FXYD6, FZD7, GADD45B, GADD45G, GAPDH, GBP4, GCC2, GCSH, GDE1, GEM, GET3, GFOD1, GFRA1, GGT5, GINM1, GJA1, GLI1, GLI3, GLUL, GMFG, GNA11, GNAI1, GNAS, GNG5, GP1BA, GPC1, GPX1, GPX4, GREM1, GRK5, GRN, GSDMD, GSN, GSTM5, GSTO1, GUCY1A1, GUCY1B1, GUK1, GYPC, H1-0, H2AJ, H2AX, H3-3A, H3-3B, HACD3, HAPLN3, HAS2, HERPUD1, HEXA, HEXIM1, HIF1A, HIF3A, HIGD2A, HINT1, HLA-DMA, HLA-DPA1, HLA-DPB1, HLA-DQA1, HLA-DQB1, HLA-DRA, HLA-DRB1, HLA-E, HMCN1, HMCN2, HNMT, HSBP1, HSD11B2, HSP90AA1, HSP90B1, HSPA1A, HSPA1B, HSPA2, HSPB1, HSPB6, HSPB8, HTATIP2, ICAM2, ID2, ID3, ID4, IDO1, IER2, IER3, IER5, IFI27, IFITM1, IFITM3, IFNAR1, IFNGR2, IFRD1, IGFBP3, IGFBP4, IGFBP5, IGFBP6, IGFBP7, IKBIP, IL11RA, IL1R1, IL27RA, IL33, IL34, IL3RA, IL4I1, IL4R, IL6ST, INHBA, INTS6, IRAK3, IRF1, ISCU, ISG15, ISOC2, ITGA2, ITGA8, ITGAV, ITGB1, ITGB8, ITIH5, ITM2A, ITM2B, ITM2C, ITPR2, ITPRID2, JAG1, JAK1, JDP2, JMJD8, JUN, JUNB, KCTD12, KIAA1217, KLF13, KLF4, KLF6, KRT18, KRT8, LAMB1, LAMTOR2, LAP3, LEPROT, LGALS3BP, LGALS9, LIMS1, LITAF, LMAN1, LMCD1, LMO4, LOXL1, LOXL2, LRPAP1, LRRC17, LRRN3, LSAMP, LSP1, LTBP2, LTBP4, LTBR, LXN, LY6E, MACROH2A1, MACROH2A2, MAF, MAFB, MAFF, MAML2, MAP1LC3A, MAP2K2, MASP1, MBD2, MDFIC, MDK, MDM2, MEIS1, MFAP4, MFGE8, MGLL, MGP, MICOS10, MICOS13, MIER1, MMD, MMP19, MMP2, MMP23B, MNDA, MOXD1, MRPL51, MRPL52, MT-ND1, MT-ND2, MT2A, MTHFD2, MXD4, MXRA5, MXRA8, MYC, MYDGF, MYH9, MYL12A, MYL12B, MYL9, MYLIP, MYO6, NBL1, NCK1, NDRG2, NDUFA11, NDUFA13, NDUFB1, NDUFB11, NDUFB4, NDUFB8, NDUFC2, NDUFS2, NDUFS8, NECAP2, NECTIN2, NEO1, NET1, NEXN, NFE2L2, NFE2L3, NFIA, NFIB, NFKBIA, NFKBIZ, NHERF2, NICOL1, NID1, NKX2-3, NLRP1, NOP53, NOTCH3, NPC2, NR2F2, NR4A1, NRP1, NSMCE1, NT5DC2, NTPCR, NUB1, NUCB1, NUCKS1, NXN, OAT, ODF2L, OLFM1, OPTN, ORAI1, OS9, OSBPL1A, OSR2, OTULINL, P4HB, PARM1, PARP14, PAXX, PCDH11X, PCDH18, PCOLCE, PDE1A, PDE4DIP, PDE5A, PDGFD, PDIA3, PDIA5, PDIA6, PDLIM1, PDLIM2, PDLIM4, PDPN, PEBP1, PELO, PERP, PFN1, PGAM1, PGM1, PGP, PGRMC1, PGRMC2, PHACTR2, PHC2, PHGDH, PHLDA3, PID1, PIK3IP1, PIM3, PKDCC, PKIG, PKM, PLAAT4, PLAC9, PLAGL1, PLAT, PLAU, PLBD1, PLCXD3, PLEKHF1, PLEKHO1, PLK2, PLPP3, PLXDC1, PLXDC2, PMEPA1, PNRC1, POGLUT1, POLR2L, POMP, PON2, PPA1, PPIB, PPIC, PPP1R14A, PPP1R14B, PPP1R15A, PPP1R2, PRDM1, PRDX2, PRELP, PREX2, PRKAR2B, PRNP, PROCR, PROS1, PRPS2, PRRX1, PRXL2A, PSD3, PSIP1, PSMA1, PSMA2, PSMA3, PSMA4, PSMA5, PSMA7, PSMB1, PSMB3, PSMB5, PSMD7, PSME2, PSMG1, PTCH1, PTGDS, PTGER1, PTGER2, PTGER3, PTGES, PTMA, PTPRD, PTPRE, PTS, PTTG1IP, PYCARD, QPRT, RAB13, RAB2A, RAB34, RAB5C, RABAC1, RAI14, RAMP1, RAMP2, RAP1B, RARRES1, RARRES2, RBMS3, RBP1, RBP5, RBX1, RCN1, RCSD1, RDX, RELB, RERG, RFTN1, RGMA, RGS2, RHBDD2, RHOA, RHOB, RHOC, RNF145, RNF146, RNF207, RPL13A, RPL23A, RPL26, RPL27A, RPL31, RPL36A, RPL37A, RPL7, RPLP0, RPLP2, RPN2, RPS10, RPS11, RPS17, RPS19BP1, RPS20, RPS25, RPS26, RPS27L, RPS6KA2, RRAD, RRAS, RRBP1, RSPO2, RSPO3, RTL8C, RTN4, RUNX1, S100A11, S100A13, S100A4, SAMD11, SCARA3, SCN7A, SCUBE2, SDC2, SDC3, SDF2L1, SEC11A, SEC61B, SELENOM, SELENOS, SELENOW, SEPTIN11, SEPTIN4, SERF2, SERPINB1, SERPINB6, SERPINF1, SGCA, SH3BGRL3, SH3BP5, SHISA3, SLAMF8, SLC12A8, SLC25A48, SLC3A2, SLC40A1, SLC7A7, SLIT2, SMAD9, SMAP1, SMIM3, SMPDL3A, SOCS3, SOD2, SOD3, SOX4, SOX6, SP5, SPARC, SPCS3, SPEN, SPIB, SPON2, SPPL2A, SPRY1, SPTBN1, SRGN, SRSF5, SRSF7, SSBP2, SSR3, SSR4, ST3GAL4, STAT2, STING1, STMN2, SUB1, SULF1, SUMF2, SVEP1, SYNE1, TAC3, TAF10, TAGLN, TAGLN2, TAPBP, TAX1BP1, TBX3, TCF21, TCIM, TCN2, TFPI, TGFB1I1, TGFBI, TGFBR3, THBD, THBS1, THY1, TIMM8B, TIMP1, TJP1, TKT, TLCD1, TLN1, TM4SF1, TMBIM4, TMCO1, TMED10, TMED9, TMEM119, TMEM123, TMEM132A, TMEM14C, TMEM150C, TMEM163, TMEM176A, TMEM176B, TMEM204, TMEM205, TMEM37, TMEM50A, TMEM59, TMEM98, TMOD1, TMOD3, TMSB10, TMTC2, TNC, TNFAIP3, TNFRSF1A, TNFRSF4, TNFSF10, TNFSF11, TNFSF13B, TNFSF14, TNIP2, TNS3, TNXB, TOP1, TP53I3, TP53INP1, TPD52L1, TPM1, TPM2, TPPP3, TPST1, TPT1, TRPA1, TSC22D1, TSLP, TSPAN11, TSPAN33, TSPAN4, TSPAN8, TSPO, TTLL7, TUBA1C, TUBB6, TUSC3, TXNDC12, TXNL1, TYMP, UBC, UBD, UQCR11, USP53, VAMP5, VAPA, VASN, VCAM1, VCAN, VDAC1, VIM, VIPR2, VKORC1, VPS13C, VWA1, WARS1, WASHC3, WFDC1, WLS, WNT2B, WSB1, WWP1, XBP1, YPEL2, YWHAB, ZBTB16, ZBTB20, ZEB2, ZFAND5, ZFP36, ZFP36L1, ZFP36L2, ZMAT3

Column: jem_20250471_tables3.xlsx-ileal_GALT_2_TBRC-Gene
Genes (317): A2M, A4GALT, ABHD5, ACTN1, ADAMTS1, ADH1B, ADH5, ADM, AKAP12, ALDH1A3, ALDH2, ANGPT1, ANGPTL1, ANGPTL4, ANKRD29, ANXA1, ANXA2, AP2M1, APCDD1, APOC1, APOE, ARHGAP15, ARL4C, ARL6IP5, ARPC1B, ATF3, ATP5F1E, BMP2K, BRD2, BTG1, BTG2, C11orf96, C1QL1, C1QTNF3, C3, C7, CARD16, CBX6, CCDC80, CCL11, CCL19, CCL2, CCL21, CCN1, CCN2, CCNL1, CD24, CD47, CD82, CDC42EP3, CDC50A, CDKN1A, CEBPB, CEBPD, CES1, CFD, CFH, CFI, CHL1, CHPT1, CISD1, CLTA, CLU, CNPY2, CNTN4, COL18A1, COL4A4, COTL1, CRISPLD2, CSRNP1, CSRP2, CTHRC1, CTSH, CTSS, CTSZ, CXCL12, CXCL13, CXCL14, CXCL2, CXCL3, CYBA, CYP7B1, DAAM1, DEPP1, DHRS3, DNAJA1, DNAJB1, DNASE2, DNPH1, DPP7, DPT, DUSP1, EGR1, EIF1, EIF4A2, ELN, ENO1, EPCIP, EPSTI1, F2R, FAIM2, FBLN1, FDCSP, FGF7, FHL1, FHL2, FIBIN, FKBP1A, FLNA, FLRT2, FOS, FOSB, FXYD1, FXYD6, GADD45B, GADD45G, GAPDH, GBP1, GEM, GNG5, GP1BA, GPX3, GPX4, GRIA4, GSN, GYPC, H2AX, H3-3B, HES1, HES4, HEXIM1, HINT1, HLA-E, HMCN1, HMGN3, HPGD, HSP90AA1, HSPA1A, HSPA1B, HSPA5, HSPA8, HSPB1, ICAM1, ID2, ID3, ID4, IDO1, IER2, IER3, IER5, IFI27, IFI6, IFRD1, IGFBP3, IGFBP4, IGFBP5, IGFBP7, IL11RA, IL32, IL4I1, IL4R, INHBA, INTS6, IRF1, ISOC1, ITGA1, ITGA8, ITGAV, ITGB8, ITIH5, ITM2A, ITPR2, JUN, JUNB, JUND, KCTD12, KLF2, KLF4, KLF9, LAMA4, LAMC1, LDLR, LGALS2, LHFPL6, LMNA, LRRN3, LTBP1, LTBP2, LTBP4, LXN, MAFF, MBNL2, MCL1, MGP, MICOS10, MMP19, MMP23B, MNDA, MT-ND1, MT-ND2, MT-ND3, MT1E, MT1M, MTHFD2, MYADM, MYC, MYLIP, NAMPT, NDRG2, NDUFA13, NDUFB8, NFKBIA, NFKBIZ, NPC2, NPDC1, NR4A1, NT5DC2, OLFM1, OTULINL, PARM1, PAXX, PDGFRA, PDLIM1, PHLDA3, PKM, PLAC9, PLAT, PLK2, PLPP3, PLXDC1, PNRC1, PPP1R12B, PPP1R14A, PPP1R15A, PROS1, PRPS2, PRRX1, PTGDS, PYCARD, RAB13, RAMP1, RAMP2, RAMP3, RARRES1, RBP5, RDX, RGS16, RGS2, RHOB, RPL13A, RPL26, RPL31, RPL36A, RPL41, RPS10, RPS19BP1, RPS20, RPS21, RRAD, RRAS, S100A11, S100A13, S100A4, SAMD11, SAT1, SCG5, SCN7A, SERPINE2, SERTAD1, SLC12A8, SLC27A6, SLC2A3, SLC38A2, SOCS1, SOCS3, SOD2, SPARCL1, SPTBN1, SRPX, SRSF3, SRSF5, SRSF7, STAT3, SULF1, SYNE1, TAF7, TAGLN, TCF21, TGFBI, THBS1, THY1, TIMP1, TIMP3, TMEM119, TMEM123, TMEM14C, TMEM163, TMSB10, TNC, TNFAIP2, TNFSF13B, TNS3, TPD52L1, TPM1, TPPP3, TSPAN8, TUBA1A, UBC, UBE2S, VEGFB, VIM, WFDC1, WSB1, XBP1, ZFP36, ZFP36L1, ZFP36L2

Column: jem_20250471_tables3.xlsx-ileal_GALT_3_SED-Gene
Genes (532): A2M, ABCA6, ABCC3, ABCC4, ABI3BP, ACKR3, ACP5, ACTA2, ACVRL1, ADAM28, ADAMDEC1, ADAMTS5, ADGRL3, ADH1B, ADRA2A, AEBP1, AFF3, AGTRAP, ALDH1A1, ALDH1A3, ALDH2, ANG, ANGPTL1, ANKRD29, ANTXR1, ANTXR2, ANXA1, AOPEP, AP1S2, APCDD1, AR, ARHGAP15, ARHGAP29, ARL4A, ARPC1B, ARRDC2, ASB13, ATP6V0D1, BACE2, BASP1, BAX, BBLN, BMP2, BMP2K, BMP5, BMPR2, BNIP3L, BORCS7, BSG, BTG1, C11orf96, C12orf75, C1QL1, C1QTNF3, C1R, C1S, C7, CACNA2D1, CADM3, CALR, CAPZB, CARD16, CARHSP1, CASP1, CASP4, CAVIN1, CCDC186, CCDC68, CCDC71L, CCDC80, CCL11, CCL19, CCL2, CCL21, CCN2, CCPG1, CD14, CD151, CD24, CD302, CD44, CD74, CD81, CD82, CD99, CDC42EP3, CDH11, CDKN2C, CENPW, CFD, CFHR1, CFI, CH25H, CHCHD10, CHL1, CHODL, CHRDL1, CHRDL2, CILP, CITED2, CKB, CLU, CMIP, CMTM6, CNN2, CNTN4, COL12A1, COL14A1, COL15A1, COL18A1, COL1A2, COL3A1, COL4A2, COL6A1, COL6A2, CPE, CPED1, CPNE8, CRYAB, CRYBG3, CSF1, CSNK1A1, CTDSPL, CTSA, CTSB, CTSC, CTSD, CTSH, CTSK, CTSS, CXCL1, CXCL12, CXCL13, CXCL14, CXCL6, CXCR4, CYGB, DAAM1, DCLK1, DDAH2, DEPP1, DIAPH2, DIO2, DKK3, DNAJC3, DPP7, DPT, DRAM1, DUSP1, DUSP6, DYNLT1, ECM1, EDEM2, EDIL3, EDNRB, EFEMP1, EFEMP2, EFHD2, EIF4A2, EMB, EMID1, EMILIN1, ENG, EPCIP, EPHB6, EPHX1, EPSTI1, ETHE1, ETS2, EVA1A, F2R, FABP4, FABP5, FAM107A, FAM13A, FAM13C, FAM20C, FAM216B, FAM3C, FARP1, FAT1, FBLIM1, FBLN5, FDCSP, FGF7, FHL1, FHL2, FIBIN, FKBP5, FNDC1, FOSL2, FOXF2, FSTL1, FTH1, FXYD1, FXYD5, FXYD6, FZD7, GAPDH, GASK1B, GCC2, GFRA1, GGT5, GINM1, GLUL, GNAI1, GNG11, GPX1, GPX3, GPX4, GREM1, GRIA4, GRK5, GSTM5, GUCY1A1, GUCY1B1, H3-3A, HAS2, HERPUD1, HEXIM1, HHIP, HIF1A, HIF3A, HLA-DMA, HLA-DPA1, HLA-DPB1, HLA-DQA1, HLA-DQB1, HLA-DRA, HLA-DRB1, HMCN2, HNMT, HPGD, HSBP1, HSP90B1, HSPA2, HSPA5, HSPB1, HSPB6, HSPB8, ICAM1, ICAM2, ID2, ID3, ID4, IDO1, IER3, IFITM1, IFITM3, IFNAR1, IGFBP4, IGFBP5, IGFBP6, IGFBP7, IL11RA, IL1R1, IL27RA, IL33, IL34, IL6ST, INTS6, IQGAP2, IRAK3, IRF8, ISG15, ITGA2, ITGAV, ITGB1, ITGB8, ITIH5, ITM2A, ITM2B, ITM2C, JDP2, JUND, KITLG, KLF2, KLF6, KLF9, KLHL23, KRT18, KRT8, LAMA4, LAMB1, LAP3, LDLR, LGALS3BP, LIMS1, LITAF, LMCD1, LOXL1, LRRN3, LSP1, LTBR, LY6E, MACROH2A1, MAF, MAFB, MAML2, MARCKS, MARCKSL1, MASP1, MDFIC, MDK, MDM2, MFAP4, MGP, MICOS10, MMD, MMP2, MMP23B, MT-ND1, MT-ND2, MT1X, MT2A, MXRA5, MXRA8, MYH9, MYL12A, MYL12B, NAMPT, NBL1, NCOA7, NDRG2, NDUFA13, NDUFS2, NECTIN2, NEO1, NET1, NFASC, NFE2L2, NFIB, NHERF2, NICOL1, NID1, NKX2-3, NOP53, NPB, NPC2, NPNT, NTF3, NUCB1, NUDT4, NXN, ODF2L, OSR2, OTULINL, P2RX1, PARP14, PCDH11X, PCDH18, PDE1A, PDE4DIP, PDE5A, PDIA3, PDIA6, PDLIM2, PDPN, PELO, PHACTR2, PHC2, PHLDA1, PHLDA3, PIGX, PIK3IP1, PIM3, PKDCC, PKIG, PKM, PKP2, PLAAT4, PLAT, PLAU, PLBD1, PLEKHF1, PLEKHH2, PLK2, PLPP1, PLTP, PLXDC1, PLXDC2, PMP22, POLR2L, PPA1, PPIB, PPIC, PPP1R14A, PPP1R15B, PRDM1, PRELP, PREX2, PRKAR2B, PRNP, PROCR, PSD3, PTCH1, PTGDS, PTGER1, PTGER2, PTGER3, PTGES, PTS, PYCARD, QSOX1, RAB31, RAMP3, RASL11A, RBP1, RBPMS, RCSD1, RGMA, RGS16, RGS2, RHBDD2, RHOBTB3, RHOC, RPL13A, RPL23A, RPL31, RPL7, RPLP0, RPS10, RPS17, RPS20, RPS25, RPS27L, RPS6KA2, RRBP1, RSPO2, RSPO3, RTN3, S100A11, S100A13, SAMD11, SCN7A, SCUBE2, SDC2, SDC3, SELENOP, SELENOS, SELENOW, SEPTIN11, SERPINB6, SERPINE2, SERPINF1, SERTAD1, SGCE, SH3BP5, SHISA3, SLC12A8, SLC38A2, SLC40A1, SLC66A3, SLIT2, SMIM3, SMOC2, SMPDL3A, SNAI2, SP5, SPON1, SPON2, SPRY1, ST3GAL4, ST8SIA4, STAT2, STAT3, STMN2, SULF1, SUMF2, SYNPO2, TAC3, TAGLN, TAGLN2, TAPBP, TBX2, TBX3, TCF21, TCIM, TFPI, TGFBI, TGFBR3, THBD, THY1, TM4SF1, TMBIM4, TMEM119, TMEM123, TMEM176B, TMEM204, TMEM37, TMEM50A, TMEM59, TMEM98, TMOD1, TMOD3, TMTC2, TNFAIP3, TNFSF10, TNFSF11, TNFSF13B, TNFSF14, TNS3, TOP1, TPD52L1, TPT1, TRPA1, TSC22D1, TSHZ2, TSPAN11, TSPAN4, TSPAN8, TSPO, TSTD1, TUSC3, TXNDC12, TXNL1, TYMP, UGCG, UQCR11, USP53, VASN, VCAN, WARS1, WFDC1, WNT2B, WWP1, YWHAB, ZBTB16, ZBTB20, ZFP36L2, ZMAT3, ZNF608
